Paper: PMC12355959
Gene lists read by software from the paper's tables and supplementary files (Rummagene). Names were converted to human gene symbols, whatever the organism studied; row order is not kept.

Column: es5c01206_si_002.xlsx-Table_S5-Unnamed_1
Genes (2451): HSF1, SASH1, GATAD2A, STIM1, RMDN3, RALGAPA2, DDX1, ARHGEF2, MAPKBP1, ARHGAP17, ARHGEF10, PDE1C, TRAPPC12, PCBP2, NRBP2, SLC16A3, TJP2, CRTC3, MPLKIP, ABCC4, SNX33, NSF, SPAG9, MED24, MAP3K4, PPP1R12B, LSG1, SNRNP200, FUNDC1, SNX1, DNAJC2, ARHGAP20, PNKP, YBX3, CFAP97, PSMD2, FAM120A, MCRIP1, ARK2N, CDC42BPB, DEPTOR, TCEAL4, CCDC88A, MAP9, SEPTIN2, EFR3A, PRPF40A, ENTREP3, AHDC1, CWC15, LMNA, RRBP1, CTNNB1, FOXJ3, DOK1, ZNHIT3, KIRREL1, FAM219A, MBP, RUSC2, DKC1, PLIN1, TYRO3, MAGI1, NSMCE2, TRIP10, LBH, UCHL3, SNX24, TMEM245, EEF1D, LRP1, EIF4G1, TTC7B, ATP11C, DDX54, ZC3HAV1, PTK7, KANK2, WDR48, TSLIG2, SH3BP1, BRD9, PPP6R1, MAP4K5, TBC1D2, BIN1, PFKFB2, SYMPK, TJAP1, RFX5, KGD4, RIPOR1, BAD, TP53I11, SPTAN1, EIF2A, MINDY1, OSBPL1A, TBC1D15, PPP1R12A, SH3RF3, MRGBP, RBM7, DDX46, CARS1, PJA1, HSP90AB1, PEX19, MIEF1, CPD, PIP4K2B, AKT1S1, ELF4, ABI1, CCAR2, WRAP53, PKD2, ALDH1L1, PPP1R13L, AP1S1, IQGAP1, WDR44, FRMD8, RFLNB, PCDH9, CSTF3, RBSN, CC2D1A, JMY, SGPP1, PRKD3, FHIP1B, CAV1, AIFM1, RER1, DYRK1B, SUN2, MVP, PHKA1, STRIP1, GDI2, DNAJB6, FAM171B, SNX17, TAF12, PARD3B, PRKCD, SZT2, ARHGEF6, SYNPO, IL1RAP, RAVER1, EDC3, MED26, PDZD8, USP7, HMGCR, HIRIP3, FAT4, PAGR1, ARPP19, PPHLN1, NSD1, RPAP3, PCIF1, BABAM1, DEK, SLAIN2, AKAP11, CRELD2, CNN3, MACROH2A1, KIF26B, CNNM3, NLN, FCHSD1, MTCL1, ZBTB7A, GCC1, TTYH3, SMG7, NMT2, PCYT2, CTNND1, SIX5, IST1, PRKACB, NUAK1, MPDZ, HTT, ZNF609, HNRNPK, PTPN14, RAB34, STAT5A, GGA3, SEC62, CHD4, NCAPG, PDE8A, RBM23, TFEB, PIEZO1, RNF169, RABEP1, HNRNPC, PRPF31, NF1, FRA10AC1, RBM12B, ZCCHC24, EIF3G, ZFHX3, ERRFI1, PYGO2, POP1, DENND5B, BCR, RPS2, RALY, ACSS2, C2CD2L, BRAF, TENM4, NEFM, DSP, SAMD4A, CDK11B, SURF6, HECTD1, SERBP1, SIRT2, USP20, SUPT5H, ARFGAP1, NAA10, CDYL, FXYD1, ESF1, SLK, TACC2, RPRD2, RPL4, MYL9, RDX, CDH6, FAM13A, KCNK2, ZNF532, SHARPIN, COASY, HBP1, REPS1, DNAJC1, BICRAL, LMO7, SSR1, CAVIN1, NAV3, MLXIPL, USP9X, LRCH4, LNPEP, RBMS3, FANCD2, HSPB6, MARCKSL1, ANAPC1, ARHGEF40, MAPK1, TMEM87B, TRA2A, MICAL1, ZHX3, CR2, MFGE8, EIF2B5, PRKAB1, YJU2, AFAP1L1, TBC1D4, ZCCHC17, MAP1A, MAPK3, USP8, FHOD1, SP110, PEAR1, KHDRBS1, RIMS1, ARRB1, CHP1, TRAPPC14, PLEKHG5, RUNX1, SEC31A, ARAF, PLEKHO2, SRSF4, BCL2L12, PPM1H, EHMT1, BOD1L1, AGPS, WNK1, LIN37, CDC42EP2, HDAC7, ZCCHC8, USP24, CTNNBL1, TICAM2, DAP, FNBP1L, STRAP, EEF1B2, PRRT4, PLCD1, PRRC2C, NF2, HDAC5, OSBPL10, RBMS1, SH3BP5L, FOXP4, NDRG3, IGFBP5, SIRT6, CANX, STARD13, DCLK1, DDX17, PPP1R7, RBM14, ROCK1, ACLY, NEMF, CLINT1, USP11, PLIN3, LDHA, RHBDF2, ZFR, ERC1, TCEA1, MAST3, SEPHS2, RSL1D1, NDEL1, SRRM1, HNRNPDL, DNMBP, IRS1, APBB2, EIF5, TMX1, FMN2, RRAGC, ATP2B1, DCAF5, VAMP4, PPP1R10, GAS2L3, ITGB1, TP53BP1, ZFP36L1, SRRT, TPD52L2, ASAP1, MSN, TPMT, WDR7, PPP1R2, SLC25A46, NCBP3, RIN1, METTL16, IPO5, SGTA, PDAP1, UBAP2L, SMG6, ARHGAP23, DGCR8, CAP2, WASHC2C, ZRSR2, AKAP17A, PI4KA, MYO18A, NFX1, EPB41L5, CDK7, RRM2, TJP1, ATXN2, EXOC1, PHACTR2, MYH9, TMBIM1, RB1CC1, PKN1, EVI5, SCARF2, CLK2, MYO1C, SPTBN1, CCDC86, PUM2, NAA80, YTHDC1, PTPN21, BRD3, THUMPD1, HECTD4, ADGB, ARHGAP21, COPE, PSMD1, DVL3, PDCD5, DYNC1LI2, NUDT5, RPLP0, PDLIM5, ARPC1B, BLTP3A, NUCKS1, BLOC1S3, VPS13A, BCAR1, DCAF6, RAB11FIP5, RTKN, NUCB2, POLR1F, OSBPL8, RAPGEF2, NOL12, NES, ROR2, RNF4, TBC1D2B, TTLL12, C1orf174, SRSF7, DLG5, KCTD12, SLC4A1AP, EIF4G3, POLDIP3, TMF1, SETD2, ZDHHC5, PALLD, DOCK5, COIL, HERC1, LMCD1, UBE2O, RPS6, PALM2AKAP2, LYN, NKTR, SRPK2, RBCK1, CNOT12, BCKDK, MAP3K3, ATF7, IARS1, ARHGAP33, RALGPS2, AKAP12, MAPT, RPLP1, SCAF1, TPM1, IBTK, FKBP15, TMEM119, SAMD4B, MTM1, DDX51, EIF3H, ESYT2, ALPL, TBC1D10B, TMOD3, TSC1, EPS8, CMTM4, P3H1, MAGED2, LEMD2, VPS50, SNAPIN, PRPSAP1, WDTC1, CDC42EP3, PLEKHM3, PABPN1, MAP4K4, NFIA, CAMK2G, NAA30, STAT1, NMNAT1, MICALL1, PRPF38A, KBTBD11, CDC42EP1, MTCL2, CLCN7, LIMA1, SRFBP1, ECHS1, ANXA1, NUCB1, NOB1, RBM12, ANAPC4, SNTB1, DNAJB2, RNF20, ETS1, MEIS1, ANKIB1, SSRP1, STAG1, MPRIP, WDR3, PHF6, PPFIBP1, CCS, SRPRA, NR1H3, EGLN1, STMN1, ERBB2, STK38, RBM15, LPIN2, TCF4, RIC8A, TTC33, ZBTB47, ADAM9, BCL7C, PPP1R1B, ARFGEF2, CPSF1, CCP110, GREM2, NAB1, BAG6, DMD, ARHGEF7, SP1, PGRMC1, NCOR1, ZFX, DIP2C, VPS13C, CD248, MTMR1, PLEKHB1, PAK1, DCP1B, FAT1, NR3C1, RAB12, NUMA1, CTIF, VIRMA, RPS6KA3, SRGAP1, CHAF1B, DIS3L2, JUN, GAK, PNPLA2, PRKAR1A, IRAG1, ARHGEF18, OSTF1, LPP, RBM6, TP53BP2, GTF2I, SF3B1, BLTP1, DIP2A, CARMIL1, TRIP11, MYBBP1A, FSTL1, PHIP, C9orf78, ATP8A2, ARFGAP3, IL6ST, STAMBPL1, PEX1, CHMP2B, MEDAG, TAGLN2, MAP1S, RNPC3, TOR1AIP1, PHACTR4, SLC35H1, TPX2, ILKAP, DAAM2, XPO1, ZC3HAV1L, C11orf96, AP3B2, PSMG1, MKNK2, MAPK7, TBC1D10A, KPNA4, KDM1A, ERCC6, NUCLEOLIN, EPB41L2, VPS35L, KIAA1549L, GPHN, EPB41, ACTB, POLR1D, LUC7L2, PPIP5K1, TCF3, EIF4EBP2, RPS6KB1, FLNA, XRCC4, DCAF1, ZBTB3, ACTC1, CTDSPL2, C1QBP, SPECC1, MIA3, ARHGAP12, ISCU, SEPTIN6, NAV1, SVIL, CPSF6, CDH11, NAGK, DMTN, CTTNBP2NL, TRIM16, TNRC6B, DIP2B, STT3B, RCOR3, WAC, LSM12, SF3B2, SIPA1, SLC38A10, ARHGAP24, DPYSL2, BMAL1, MVB12A, GORASP2, PGRMC2, BZW2, TXNIP, SGCD, HDAC4, EIF4E2, RANBP1, CETN2, SH3PXD2A, TGFB1I1, EIF4G2, PRKAR1B, CNOT4, RHBDF1, PPP3CC, COL1A1, IRS2, CD99L2, FLYWCH2, COPG1, RAB23, PGM3, BCLAF1, SMARCA5, RIN2, AP1M1, GIPC1, ARHGEF12, GPATCH4, RAB11FIP1, HMGA2, SAMHD1, PPP1R9B, CCM2, TLN1, PPARG, UBXN7, WWC3, ZEB2, TAB1, FTSJ1, SNX3, BMS1, OSBPL5, PDXDC1, NOL4L, PPEF2, PTGES3, RRAD, KCTD10, SMC4, BLTP3B, PTPN12, PPP4R3A, PTPN23, PTPDC1, PGK1, DOP1B, MEX3C, NUMBL, KCTD20, JOSD1, PTK2B, RPLP2, CHD1, POSTN, RYBP, RBM15B, ARGLU1, RNF11, CDC37, C11orf71, S100A6, DCBLD1, SRSF10, SHROOM1, CERT1, WDR33, PRUNE2, INHBA, SLU7, FARSA, POLR3E, DGAT1, WDR55, SND1, RPL13, CTNNA1, CCDC43, BCL3, CCDC9B, DCAF10, PRR5, MYEF2, PPIL4, ZNF22, MIDEAS, CRIP2, PHKB, MAPK6, SYNJ1, EEF2, ZC3H7B, SNTB2, ATAD1, FOXK2, HBS1L, SLC4A7, FOSL2, FABP4, FIP1L1, MFF, CGNL1, GAB2, EVL, AAK1, ERCC5, PTPRM, NAMPT, CBARP, GATAD2B, LATS1, SESN1, FNBP4, ARNT, EDC4, MON1A, GAPDH, EXOC2, ARHGEF17, PTS, PRPF3, PSMD3, DDX42, MROH9, CSNK1E, PIP5K1A, LNPK, PFKFB3, SMN1, AKT2, PABIR2, AVEN, USP10, BYSL, RNF31, BET1L, MYL12B, CDC123, FKBP5, SLC12A7, ZMYM4, COPA, RTN4, UTRN, CASC3, BACC1, ILK, SNX16, MDH1, PRRC2B, MAST4, DNAJC21, ZNF518B, LPIN1, CAMKK2, OXSR1, JUND, PEBP1, SH3BP2, HNRNPA3, MEF2D, EIF3B, HMOX1, SLC17A5, SAV1, SEC22B, ZKSCAN1, ITSN2, CEP170B, SF3A3, PLEKHA3, SBF1, SDF4, ARHGDIA, GORASP1, MTMR12, PPP1CB, HOXB6, LTV1, SCAF8, RETREG2, CAV2, CBY1, COPB2, ALG3, RPS6KC1, LIMCH1, SON, GPATCH8, LRRFIP2, PKP4, PPP2R3A, TMSB4X, TRAF7, UBE2J1, PSMA3, CPNE1, RNASEH2C, MCM3AP, SIPA1L3, CLMB, PANK2, SPATS2L, PARP4, SETD7, USP39, RANBP3, MICALL2, ACBD3, TRIO, INTS10, LPIN3, TCF20, SEPTIN5, PRKAB2, FUNDC2, CSTF2T, PDE7B, ELL, ANKRD12, NHSL1, SH2B1, DHX16, CARHSP1, HSPH1, NGRN, ZBTB21, CCDC6, TRMT1, PRKACA, BNIP2, TRIM24, ARID1A, CDK13, SH3PXD2B, ACAP2, PGM2, MAP7D3, TANC1, CCNYL1, NFYA, CHLSN, PAK2, RPS27L, HIC1, SLC38A1, EPS8L2, EIF4ENIF1, DCAF8, COL19A1, TGFBI, VPS13D, SLC26A2, SACS, SFSWAP, SYCP2, NUP88, MYL6, NACA, CD99, KCTD3, LRRFIP1, SPIRE1, NOP2, ATP1A1, NHSL3, ITPR1, MAP1B, AKT1, HDGFL3, BRPF1, ABLIM2, XRCC1, CHERP, CAST, HS1BP3, MYH10, DNTTIP1, RB1, KIF13A, RPUSD2, HNRNPUL2, SAMD1, PPP4R3B, MAD1L1, ADGRA2, MXRA7, BASP1, INF2, NMT1, ZC3H15, STAU2, LPXN, CTR9, TFPT, RAD23B, NDE1, TXNRD3, ATN1, EHD2, BCL10, CDC42BPA, DYNC1H1, CRYBG3, SNIP1, WDR13, UCK1, ZFP36, KIF21A, PTDSS2, LATS2, SEC16A, DENND4A, BMP2K, AKAP13, VGLL4, PRKAA1, SCAF11, XPC, BRD4, ALDOA, SLC9A1, UGP2, NFIX, OSBP, EXOC8, TMSB10, FCHSD2, RANBP2, MID1IP1, ANAPC2, GLCCI1, ZFP36L2, TBC1D22B, TRIM25, RASAL2, LRRC47, DNM2, ARFGEF1, QSOX2, DMWD, HARS2, DST, U2SURP, KIAA1143, PDS5B, CEP170, TCEAL3, ATG9A, METTL22, SSBP4, BCL9, LMOD1, EAF1, SH2D3A, KPNA3, ANK2, STK11, DTD1, DDX24, REEP4, ATP2B4, DENND4C, METTL3, RPS6KA4, GMPR2, AHSG, S100A11, RALBP1, PER1, GSK3B, RCN1, KPNA6, WDR59, PTK2, KRT7, TNIK, RPL22L1, SMARCA2, VDAC1, HNRNPUL1, MAF1, AEBP2, DLGAP4, SAR1A, GPN1, HSPG2, ABLIM3, EIF3F, CSRP1, CCDC8, DAB2IP, TAF15, TENM3, BTF3, HDAC3, RASA3, NFAT5, TLE4, NRDC, NELFB, PHLDB2, ZEB1, MME, MZT2B, ADNP, ABHD15, MAP3K2, KLC2, FADD, GSTP1, ZC3H14, TTC7A, ACTN4, SYNRG, VPS4B, IQSEC1, TREX1, IPO4, GAS2L2, WDR77, ADAM17, ELF1, DDB1, MATR3, ZC3H4, SLC39A1, TSC22D2, CD2BP2, OSTM1, ANKHD1, ANTXR1, ARL6IP4, NIPBL, NUP160, PLCG1, HDGF, MCM2, SLC20A2, GPRASP2, CAND1, ANKRD35, TRIM32, DNLZ, LDB1, ERBIN, DNPH1, BBX, ANKZF1, AAAS, DNAJC5, CDK17, MALT1, UVRAG, TPI1, SETX, TBC1D17, INPPL1, TNFAIP3, PFKP, USP47, EIF3A, TFE3, WDR70, SH3D19, OGA, BRD7, RRAGB, NUP98, COPRS, GPATCH2, GTPBP1, ARHGAP10, TGFBR2, TPRN, NBEAL2, FARP2, PATL1, AJUBA, TUBB, DOCK10, FOXO1, NDRG1, PRKAR2A, STARD3NL, YJU2B, TRPV2, STAT3, TCOF1, MCMBP, ATXN2L, PFDN4, SYNC, MAP3K7, FTH1, TVP23C, PLS3, TACC1, TAOK1, CLASP2, AGFG1, ARAP1, MAP2K1, CDR2L, GIGYF1, KLHDC4, ABCF1, STON1, WDFY3, ARCN1, WDR4, ITSN1, SLC12A2, PRKD1, TSC2, MORC2, BORCS6, EIF4EBP1, LTBP2, USP14, EIF2AK1, GIGYF2, PARVA, ASAP3, UBR5, SZRD1, EXOC7, HCFC1, SENP6, EAPP, USO1, EEF2K, UNC5B, CIZ1, HNRNPH1, BICD1, EHBP1L1, LUC7L, VASP, HSPA4, EIF2AK4, SACK1B, CHMP5, KIF1C, SHC1, TMEM115, NIBAN1, TNS3, AAGAB, MTMR3, MYO5A, CNOT2, CDV3, REV3L, ATG13, PAK4, FHL2, RUNX1T1, OTUD7B, PTPRG, FAM234B, CLTC, TOPORS, PLEKHM2, H4C1, MPHOSPH10, SETD1B, EMD, AFDN, WDR47, BRD2, ATXN1, LYSMD1, WASL, HNRNPA1, CLMN, STK3, EIF4B, CCNY, HERC2, RLIM, ANKRD34A, RIOK2, HPS5, PPP1R3C, CHAMP1, CDK14, PABIR1, GOLGA4, ARHGAP31, LRCH3, NCK1, TNFAIP8, PRPSAP2, ZNRF2, PPA2, NAP1L4, BSG, CDK16, MAST2, HNRNPD, SP3, PSMA5, CCDC85A, ARHGAP29, PRICKLE2, TMEM132A, RIOK3, PI4KB, DLG1, CLASP1, TESK1, ACSL1, FBXW5, LAMTOR1, MPZL1, ADCY6, BAZ1B, ACIN1, CAD, PRKCI, PARD3, PRKD2, RBMX2, SH2D4A, NOLC1, NOL9, XRCC6, PSIP1, EML4, MED13L, ROCK2, ARID5B, TPD52L1, LPAR1, BCCIP, CCZ1B, C11orf68, DCTN2, PACSIN3, NEXN, GRWD1, DDX21, SNX12, PPIG, ATF2, RRP12, PPIP5K2, SENP3, KMT2B, CLIP1, ZC3H13, NELFE, SUPT6H, CCDC25, CBX3, IWS1, CEP112, PPFIBP2, PTDSS1, PLEC, CCNT2, RFTN1, STRN3, ASPSCR1, LARP1B, ZBED6, SLC1A3, ATRX, OTUD4, PLEKHF2, TALDO1, SPHK2, HTATSF1, GCC2, MAPK13, RAI14, PURB, DLC1, CCNK, PELP1, CHD2, TRIOBP, PEA15, WIPF2, SH3RF1, GIT1, NPM1, WDR24, LARP7, RETSAT, GSS, ILF3, RGS3, ZNRF1, DENR, TFAM, GOLGA3, DTX3L, IFT54, TRAFD1, RBM8A, CYBRD1, ANXA5, CRTC2, EHMT2, ITGA5, ZNF579, CCDC92, TAB2, PWP1, PDLIM1, ATL2, POLR2M, ARNT2, YY1, HP1BP3, SRSF11, KLC1, FAM91A1, SRSF9, EMSY, MYLK, MOCOS, ELOA, PRICKLE1, NGDN, TAF3, ATP6V0A2, EIF2S2, ETV6, MIA2, ARHGAP1, CD2AP, RAD23A, GRK2, TMEM131, CIC, NFKB1, ATAD3C, CCNL1, IRF2BP2, THOC5, ZBTB1, PDLIM2, UBR4, SRC, NOC2L, NEK9, NEDD4, MTDH, TLN2, RGCC, ACVRL1, CALD1, GPI, ERF, PSD3, COG3, JDP2, EGFR, CDKN1A, FKBP3, TOM1, HNRNPM, EPS15L1, UPF3A, CAVIN2, PRKCE, STK39, GFPT1, RAB3GAP2, CLIP4, COL16A1, KIF13B, PACS2, GPBP1, FAM114A1, GTF3C1, RPS3, PDPK1, PPP1CA, PCNP, PALMD, ATP2A2, TRAPPC9, RPS27, CHMP3, VIM, STK32C, PKP2, RBM25, PCSK1N, RNF185, MAP4K2, ABI2, DDX41, GPATCH2L, AMOTL1, SAFB2, MVD, KMT2A, ACACB, SNX29, SLC12A6, FBXW9, FLII, POLD3, AGAP1, ALKBH5, GYG2, RPS28, SF3A1, NOTCH2, DOCK9, PI4K2A, DENND2B, CBL, SQSTM1, FRY, FERMT2, BCL9L, SMC3, HELZ, BICD2, YES1, PTTG1, RNF25, TNC, CLIP2, PBDC1, FASN, ARHGAP35, HYOU1, MON1B, PARG, TCF25, LIPE, ADAMTSL1, ADD3, PGM1, UTP14A, SLC1A4, NHERF1, LARP6, EIF3CL, SNRNP70, ANXA2, RBBP6, POLM, SEPTIN4, PCM1, SIK2, AP3B1, SMARCAD1, SIRT1, BICC1, JCAD, KTN1, USP16, SAFB, WWP2, JPH2, PTPN13, MAP2K2, LUZP1, EIF3J, RRP1B, RABGAP1L, PHC2, RAPH1, SMG9, NMD3, IGF2BP2, BCL2L13, EIF6, DMAP1, TARBP2, GTF3C3, RAPGEF1, HABP4, PPIB, MCAM, TBC1D1, TGOLN2, ADD1, CEBPB, GBF1, ZNF326, PCK1, C1orf35, PRKCA, SNRK, ARHGAP18, SRF, GPAM, BCAS3, ZRANB2, ASCC3, ABCA1, NRG1, FLI1, IFNAR1, CD44, SAP130, ZNF217, SRPK1, ARB2A, CAMSAP1, PTPN11, METAP2, TOR4A, CENPA, SOS1, NOL8, MPHOSPH8, DNAJC17, ZFAND5, TEX2, NCOR2, TCF12, N4BP1, SRGAP2, PHF14, LCT, WIPI2, FLCN, SRSF6, ACTN1, IGF2BP1, CPSF7, KIAA1217, PPP6R3, CTBP2, PDIA6, CEBPZ, OTUD5, MTA1, JADE3, RABGAP1, FCHO2, PCYT1A, RAB7A, APBB1IP, PPFIA1, RIPK2, ARHGEF11, GOPC, EIF5B, PLCL1, NFATC4, PPP1R11, SNW1, HMGA1, ATP13A1, RABGEF1, FOXK1, PLCB3, WDR20, DACT3, MTPN, TOP2A, LEO1, VCL, UTP18, ZNF638, SIK3, ATP13A3, HMGN1, TLE3, YWHAE, CRK, TRPT1, HSP90AA1, PHF2, PTPN1, RFFL, CCDC80, LIG3, HMG20A, ENO1, CHD3, LARP4, FBLN1, EHBP1, GPALPP1, GRIPAP1, SNX15, STRN, SEC61A1, PHF10, MIB2, PCDH18, SF1, SPAST, RIPK1, MKRN2, IFI16, SRSF2, NUP214, TRA2B, RREB1, ZNF687, DPYSL3, FAM53C, HDLBP, NCOA5, UBXN1, EPN2, YIF1B, CFL1, SLC7A6OS, EBAG9, FAM171A2, PKM, URI1, WDR93, DFFA, MTX3, RABL6, SPINDOC, NONO, TRIM56, TSC22D3, OTUB1, TANC2, PHRF1, REPS2, IRF2BPL, PPP1R3D, PEAK1, CASKIN2, CAVIN3, MTFR1L, SH3GL1, GALNT7, GAB1, PPAN, USP5, DOCK11, CAPRIN1, SEPTIN7, SNX9, OCIAD1, MTUS1, CIAPIN1, MIER1, GEM, FZR1, CLDN11, PGAM1, RASSF1, RPTOR, NSRP1, RPS20, ATG2B, CAMKK1, CDK12, CLK3, RPL17, NOP58, DHX9, CHRDL1, KANK1, SCGB1C1, ALAD, DDA1, C1orf198, TTN, RNF113A, APC, FBN1, TXLNA, MYCBP2, PIKFYVE, TTC28, BRF1, SYNM, NPM3, LSM14A, ABLIM1, PCF11, YWHAQ, RBM33, FRMD6, MEA1, CUL4B, AHCTF1, AFF4, SRP72, CNPY2, RPP30, KLHL22, RECK, SPCS1, CDS2, SNAP23, RRAS2, TBC1D5, NDRG2, SPRY4, RING1, POLR2A, CSTF2, AKAP8, GIT2, ADGRL2, RPL18A, MYO6, WRNIP1, PNISR, DDR2, SYDE1, ZNHIT6, TBC1D9B, ZNF446, NRBF2, MOV10L1, NEK1, NOL3, LIN52, PLEKHA2, DENND1A, SUDS3, PRPF38B, CAP1, DNM1L, ALS2, CWF19L2, PAWR, MAP7D1, STRN4, WWC2, TOP2B, TFIP11, DNMT1, PDCD4, RPL12, SLC44A1, TOMM70, ZHX1, GAS2L1, UBE3C, RCC1, R3HDM1, STC2, DAXX, CALCOCO2, UBE2E3, DOCK1, NME1, DYNC1LI1, UTP20, CDK2, SLC2A4, UBXN2B, TCEA3, MED19, RAB11FIP2, ENSA, SNX2, SH2B3, EPS15, RIC1, KDM4A, SEPTIN10, ARHGAP5, OR1M1, C1orf52, NCBP1, BOP1, SCAF4, PDE3A, MCM3, FXR2, ZC3H11A, ENTR1, CLASRP, SIL1, PRRT3, FAM53A, ZFYVE19, APBA3, CHRAC1, LGALS1, RCAN1, LEMD3, SSB, NKAP, LAYN, XYLT1, LRPAP1, PPME1, RBM17, CRTC1, MTRES1, NRCAM, AP3D1, GSK3A, PARN, DHX8, PPP1R1A, NCKAP5L, CDK11A, BRAT1, KHSRP, ULK1, SH2D3C, SH3BP4, KMT2D, OXR1, CALU, PHF3, MB21D2, ATXN1L, TMX2, HACE1, BCKDHA, TKT, VCPIP1, ERP29, TASOR2, MRTFB, TNRC18, LMNB1, KRT8, MINDY3, PHETA1, UTP3, FNDC3B, RBM34, BRAP, RRP8, HDAC1, ABCA2, YTHDC2, PFKFB1, MYO9B, CTPS1, NUP153, STOML2, DENND5A, PPP6R2, IGF2R, GGT7, NBAS, DPY19L4, SRCAP, EPB41L1, BANF1, KIAA0930, CWC22, XRN2, EML3, STK11IP, G3BP1, TWIST1, ITPRID2, ZSWIM8, SLC16A7, TSC22D4, NECAP1, ACACA, FRYL, PPP2R5D, AFAP1, ARID3A, RBM10, RANGAP1, NAB2, FXR1, PRPF40B, PACS1, C17orf75, MRE11, MTFR1, PRKRA, OSBPL3, NECTIN2, FARP1, SCRIB, HEATR6, MARK2, SHROOM3, G3BP2, PRCC, SYNE1, LMNB2, ME1, SRCIN1, IMPDH2, KCNB1, SLC39A6, JPT1, ARFGAP2, ARMCX3, GTF2F1, CEP89, IRF3, RERE, HSPB1, SHROOM4, TAOK3, PBXIP1, CYLD, GMPS, ITGA4, ROBO1, PDHA1, PACSIN2, MARK4, TWIST2, GOLM2, STXBP5, DYNC1I2, IK, IFT43, BET1, FER, DMXL1, RNF220, FAM53B, AMMECR1, RIOK1, EPG5, TRIP6, FAM174C, MLF1, SSH3, MAP3K20, MAP4, WAPL, MAP4K3, SERINC1, ZYX, EIPR1, ANKS1A, ANKLE2, SLC4A4, SAAL1, TNK2, APPL1, UBE4B, MDC1, SPEN, PPP1R14A, CRKL, RPL34, HOOK3, PLIN4, TMCC1, HNRNPH3, NIBAN2, REEP3, MED12, EPRS1, GCFC2, NAP1L1, RICTOR, MFAP1, OGFR, TBC1D22A, ZC3HC1, GPS1, PML, ZC3H18, GTF2A1, NASP, ASCC2, MICAL3, SGTB, STAG2, SYAP1, RAD21, SUGP1, RELCH, ID2, TNS1, ATP8B2, SPART, FLNB, PRP4K, PKN2, ATM, CUL4A, DOCK6, SPATA18, BORCS7, CABLES1, PPL, WASHC2A, HEPACAM, C9orf50, MOCS2, AMFR, POGZ, PCBP1, HNRNPU, MED1, PRKG1, FBXO4, PRRC2A, ZNF395, SOWAHC, ZNF768, PLEKHA1, EPN1, WWTR1, PHLDA2, IL6, NUMB, CAAP1, BAG3, EVA1A, CEP43, NSFL1C, PANK4, FN1, CLNS1A, RPS8, ZMYND8, GNG12, STUB1, SAP30BP, PRDX6, NECAP2, MTSS2, NAF1, ANKRD17, THOC2, RPRD1B, DIDO1, TBC1D24, PPP1R12C, ESS2, KIF1B, DDX3X, TPR, KATNIP, RBM39, GYS1, GJA1, USP32, BUD13, USP15, U2AF2, YWHAZ, PPP1R35, PGD, KIF7, MAP3K8, TRIM28, SH3KBP1, EFS, DAPK3, YRDC, RBMX, C2CD5, EVA1B, CAMSAP2, THRAP3, CHMP7, SSH1, MEPCE, MYADM, ARHGEF5, OSBPL9, UNK, UBL7, JUNB, BORCS8, RPS10, PRMT3, SMARCC1, KIF2A, CPEB4, EEF1G, CLUH, GFPT2, ABL1, RSF1, BAP1, HDGFL2, TPM2, SP100, RPS3A, PLEKHG2, TOM1L2, VPS26B, MCCC1, NCOA7, GPSM1, WIZ, PGM2L1, ATP11B, DAB2, LTBP1, MED14, PLA2G4A, SURF2, TFG, ZNF318, CHCHD3, RAMACL, FMNL1, AHNAK2, SART1, NCKIPSD, PDLIM7, RPL24, VIPAS39, FTO, STK17A, PALM, WDR26, ARHGAP32, ARF4, PTPRK, PSMD11, IGFBP3, BCAR3, PSMF1, LAS1L, PPP2R5C, FAM117B, LIMD1, TP53RK, CFAP410, SMTN, MTMR10, MACF1, FGD1, PXN, SPECC1L, PHC3, JPT2, ZCRB1, TRIR, TNS2, AKR1C2, DHX57, MCL1, TBC1D23, TRIM33, ARVCF, RETREG3, PNN, WHAMM, GRAMD2B, SMARCC2, ARFIP1, CREB1, S100A13, HOMEZ, PHLDB1, FILIP1L, CTTN, DBNL, DCP1A, TRIP12, AHNAK, CNP, DMXL2, STK38L, PPP1R14B, ZMYM3, PAXX, INTS3, COBLL1, HDAC2, EEA1, RALGAPB, WDR11, IRF2BP1, KRI1, SRA1, CYBC1, LASP1, BIRC6, TMPO, ATL1, FAM177A1, FLNC, PLEKHA5, NRBP1, DDB2, AMOTL2, SLTM, PRKAR2B, BPTF, MECP2, OPTN, LYSMD3, ENAH, PROSER2, SREK1IP1, HEXIM2, SLC43A2, SMG1, LARP4B, FNBP1, MAPK14, LARP1, KLHDC7A, FOXC2, HUWE1, PNPO, TMEM87A, MNAT1, SYNPO2, AATF, EFTUD2, LRWD1, TERF2IP, NSUN2, RSRC2, BAIAP2L1, FAM76B, EP300, WBP11, BNIP3L, PDS5A, ABCC1, YBX1, CLN3, SIPA1L1, RALGAPA1, EVI2B, HEG1, NECTIN1, FAM234A, VCAN, PRR15, SCFD1, AP2A1, MYH14, PFKL, APP, FOXP1, GNL1, ZNF592, PPP1R18, ST13, VEPH1, RBMXL1, STX7, CECR2, GOLIM4, ELAC2, AP2M1, OSBPL11, FAM171A1, GAPVD1, SNUPN, CDR2, CHPF2, PUM1, EZR, GAS7, MAPKAP1, PCDH7, SLC16A1, SDAD1, AAMDC, SRSF1, SAC3D1, UNC13B, ATG4B, ZZEF1, KSR1, SH3BGRL3, SRRM2, SLC12A4, NOP56, ZFC3H1, CCDC9, MOV10, CLMP, TBX3, XPO6, EPB41L3, DOCK2, FAM193A, PDLIM4, SEC23IP, KIAA1191, CHD8, CAMK2D, NME2, DBN1, MEF2A, TAGLN, SORBS1, TXNL1, ESYT1, TMEM94, SORBS2, SACK1H, RBM5, MARCKS, KLC4, FMNL2, NBR1, NFIB, FASTKD4, SUFU, SKIC2, ASAP2, MINK1, TRIM3, TUBA1A, PLCL2, NCOA3, CELF1, CDC42EP4, SMAP2, PDZD2, KRT18, PHKA2, TEP1, SULF2, OPHN1, CAMK1, ABRAXAS2, VDR, SFPQ, FBLN2, NFIC, DOCK7, SCD, NEDD4L, MTMR6, PBRM1, SORBS3, ZFP91, YAP1, RILP, SEPTIN9, NUFIP2, SCAMP3, MBD1, PSEN1, MARK3, RILPL1, ARHGAP22, RAF1, FRMD4A, KDM5C, STK10, FYN, FBN2, SLIRP, MRTFA, TBC1D16, AMPD2, ASMTL, ATF7IP, VAT1, DTNBP1, SRSF3, DUT, HACD3, PSMC3, ESPNL, GREM1, GAREM1
